Paper: PMC8507344
Gene lists read by software from the paper's tables and supplementary files (Rummagene). Names were converted to human gene symbols, whatever the organism studied; row order is not kept.

Column: 12885_2021_8790_MOESM4_ESM.docx-0-Gene_symbol
Caption: [30] database. Analysis showed a total of 7 proteins that bind to BTNL9 (Fig. **4**)  Additional file 4
Genes (15): MARCHF9, MARCHF7, MARCHF3, MARCHF1, BTRC, CBL, PML, MARCHF8, TRIM25, BFAR, TRIM23, TRIM27, SYVN1, MARCHF11, MARCHF4

Column: 12885_2021_Article_8790.nxml--Unnamed_1
Caption: tyrosine kinase inhibitors Axitinib, Nilotinib, Sorafenib, Pazopanib, Masitinib, and Ki8751 (Fig. 7, and Table **2**)  Loss of BTNL9 expression may promote drug resistance toward many targeted therapies in CGP, CCLE, and CTRP cohortsEGLN1CDK9MTORKIF11ABL1PDGFRAMAP 4 K2KITIKBKBBRD2HDAC6BRD4CDK1TYMSALKPIK3CDATMPRKCBBRAF_V600E.MutationMDM2EPHA2FLT3PIK3CBCSF1RHDAC1TUBBRB1TOP1NR3C1AURKBCASP3PLK1BCL2DNMT1TOP2BUSP13CNR2RRM1EZH2HMGCS1NAE1GPER1RHOAEIF4ETERTBIRC5PPP3CBPARP1PDE4ATUBB1TP53S1PR2WEE1SIRT1MAPK1EIF4A2HDAC2FNTAPDE4BPIK3CARARA
Genes (22): TCL1A, CD19, ITGAX, CD8A, HLA-DRA, HLA-DPA1, SDC1, CD1C, NRP1, HLA-DQB1, CD22, CD38, CLEC9A, TNFRSF17, HLA-DPB1, XCR1, CLEC12A, MS4A1, CD83, ESAM, FCER2, NCR1

Column: 12885_2021_Article_8790.nxml--Target
Genes (59): ALK, PIK3CD, TOP1, PDGFRA, PIK3CB, TYMS, CDK1, CSF1R, HDAC6, DNMT1, BCL2, PIK3CA, RB1, TP53, USP13, FNTA, FLT3, ATM, KIT, EGLN1, TUBB, PARP1, CNR2, EIF4E, TUBB1, GPER1, MTOR, MDM2, PDE4A, TOP2B, BIRC5, TERT, S1PR2, EPHA2, CASP3, MAPK1, PPP3CB, NR3C1, BRD4, RHOA, WEE1, EZH2, SIRT1, PLK1, KIF11, EIF4A2, PRKCB, HDAC1, RRM1, IKBKB, RARA, PDE4B, NAE1, HDAC2, ABL1, CDK9, HMGCS1, AURKB, BRD2
